Paper: PMC13660658
Gene lists read by software from the paper's tables and supplementary files (Rummagene). Names were converted to human gene symbols, whatever the organism studied; row order is not kept.

Column: v1.xml-Table_3-Reporter
Genes (6): OR1G1 OR5K1 OR1D2 OR1A1 OR52D1 OR2J3
